Paper: PMC3405088
Gene lists read by software from the paper's tables and supplementary files (Rummagene). Names were converted to human gene symbols, whatever the organism studied; row order is not kept.

Column: pone.0041167.s006.xls-regions_flanking_pure_CAG_codon-GENE; pone.0041167.s005.xls-regions_flanking_pure_CAG_codon-GENE
Caption: dN and dS rates for regions in which there are other amino acid repeats flanking polyQ tracts encoded by pure CAG and mixed codons. (XLS)  Click here for additional data file
Genes (161): N4BP2L1, RILPL1, GIGYF2, FOXP1, TRERF1, DOK2, ZFP36L2, NUFIP2, TMEM63A, PTPRE, KLHL14, VARS1, PDE5A, BHLHA15, WWTR1, DDI1, MIDEAS, KCNN3, KAT6A, AGAP3, GRIN3B, MINK1, ISL1, CACNA1A, GRIPAP1, PPP1R3F, SERINC2, FAM120C, CHCHD2, ADCY3, WDR62, MYC, MED12, ZMIZ1, EP400, MAML3, PEX14, WNK1, TCF20, GLCCI1, PTPRA, CROCC, TNRC6A, SLC47A2, IRS1, ATXN7, RBCK1, CELF5, WTAP, JUN, NBN, NR3C2, ASIC3, DHX58, ERN1, FOXP2, SPRR2G, EVC2, LIMD1, OLIG1, SAMD1, PLEC, PALM2AKAP2, CEP295NL, HNRNPAB, PATL2, PAXIP1, KMT2D, EVC, MED15, TRIO, FHOD1, CITED2, SEC31A, MRTFA, TOX3, PKLR, CXXC1, TMCC2, AAK1, PRRC2A, PUF60, GADD45GIP1, GTF2A1, NOS1AP, MEPCE, SPACA9, MNT, TNFAIP2, CPEB3, FOXJ2, NFYA, BHLHE40, RMND5B, SIK2, NKPD1, ANO8, RABEP2, SFPQ, CLOCK, MSL1, NALF1, BCKDHA, ALX4, SALL1, TMCC1, PRDM8, POU6F2, ISL2, ZFHX3, SOX13, RNF41, CASR, OTX1, SS18, C7orf57, SCAF4, NCOA6, ATXN1, CCNK, KALRN, KCNA4, CREBBP, CEP72, LMX1B, KCTD17, GOLIM4, MED9, MN1, ZMYND8, CRX, TET2, HCFC1, DLG5, NR2F1, ADCY5, MYH14, C9orf43, PRDM10, SF3A1, USP43, STARD9, TRIM23, CIZ1, RORA, PRDM15, IQGAP3, ASCL1, YIPF2, AR, SPRR4, FBXO11, TP73, HIPK2, KCNC3, LATS2, EP300, FOXA2, NFKBIL1, SOWAHB, GIGYF1

Column: pone.0041167.s006.xls-regions_flanking_pure_CAG_codon-GENE_1
Caption: dN and dS rates for regions in which there are other amino acid repeats flanking polyQ tracts encoded by pure CAG and mixed codons. (XLS)  Click here for additional data file
Genes (143): EP300, SCAF4, ZMYND8, KCNN3, EVC, SOWAHB, SERINC2, HCFC1, CLOCK, ISL1, MAML3, GLCCI1, CEP295NL, PDE5A, OTX1, TP73, SLC47A2, AR, WNK1, MYC, GIGYF2, HIPK2, RILPL1, JUN, GADD45GIP1, VARS1, EVC2, NFYA, PRDM10, TNFAIP2, ADCY3, ZMIZ1, C9orf43, PATL2, SPACA9, TRIO, MINK1, RMND5B, SF3A1, GIGYF1, KCNA4, MRTFA, PKLR, C7orf57, CCNK, SPRR2G, CRX, CROCC, SALL1, EP400, CREBBP, OLIG1, ZFHX3, MNT, BHLHE40, SPRR4, YIPF2, N4BP2L1, PRRC2A, PLEC, GOLIM4, NOS1AP, MSL1, GRIPAP1, FOXP1, MED15, AAK1, TMCC2, KALRN, FOXA2, FHOD1, ALX4, LMX1B, NBN, CELF5, PAXIP1, FOXJ2, CACNA1A, CXXC1, IQGAP3, TRIM23, NALF1, TNRC6A, DLG5, ASIC3, SS18, BHLHA15, CHCHD2, PPP1R3F, PUF60, KLHL14, MED9, LIMD1, KCTD17, TMEM63A, TOX3, MED12, GRIN3B, MYH14, WTAP, NFKBIL1, ERN1, SOX13, RORA, CIZ1, RABEP2, ADCY5, TMCC1, RNF41, ATXN1, PTPRA, RBCK1, PRDM15, DOK2, TRERF1, STARD9, PALM2AKAP2, FOXP2, POU6F2, LATS2, WWTR1, NKPD1, DDI1, CEP72, DHX58, MN1, TET2, CITED2, CASR, PTPRE, CPEB3, MIDEAS, IRS1, ISL2, USP43, SEC31A, FAM120C, HNRNPAB, MEPCE, BCKDHA, KMT2D, WDR62, PEX14

Column: pone.0041167.s006.xls-regions_flanking_pure_CAG_codon-GENE_2
Caption: dN and dS rates for regions in which there are other amino acid repeats flanking polyQ tracts encoded by pure CAG and mixed codons. (XLS)  Click here for additional data file
Genes (20): KAT6A, PRDM8, ASCL1, SFPQ, GIGYF1, GTF2A1, ATXN7, SAMD1, NR2F1, KCNC3, ANO8, FOXJ2, NUFIP2, NCOA6, ZFP36L2, NR3C2, AGAP3, TCF20, FBXO11, SIK2

Column: pone.0041167.s006.xls-regions_flanking_mixed_codon-GENE; pone.0041167.s005.xls-regions_flanking_mixed_codon-GENE
Caption: dN and dS rates for regions in which there are other amino acid repeats flanking polyQ tracts encoded by pure CAG and mixed codons. (XLS)  Click here for additional data file
Genes (223): MNT, STXBP5, SPRR3, TRERF1, NFAT5, SATB1, NUP54, YAP1, C8orf34, TMEM229A, DNAJC16, ZFR, ARNT2, WTAP, GBA2, MAML1, RAI1, ASXL2, SLAIN1, HNRNPU, MED12L, RSPRY1, NR2F2, TP63, BUD13, PBRM1, SPRR4, VEZF1, EXOC1, BFSP2, RORC, MN1, DCP1B, USP47, SMG7, CHERP, RAD21, PRPF38B, NUP58, STK10, PLEKHM3, PCM1, TET2, SLC39A13, SMARCA2, FOXJ2, PPP1R13B, TBC1D30, SETD2, GIGYF2, PROX1, WBP1, AHR, STX8, SUCLA2, PFAS, AMOTL1, STARD9, ABCF1, TFCP2, POLG, ATXN3, EPC1, TOX3, DLX6, KMT2D, LMX1A, TBP, PPP1R14C, NCOA2, MAP1A, KCNN3, CEP85L, EP300, DHX15, ING2, NCOR1, LIN7A, ARNT, YLPM1, MED15, NCOA6, HTT, RSPO1, HSPA4, CLOCK, PHC3, NUCB1, SOX6, USP54, PHLPP1, ATN1, NCOA3, AMOT, HSF2, FBXW7, ZFHX4, CDK19, COL6A3, SPTAN1, NAV3, RPRD2, DYDC1, RRBP1, POU3F2, CDX1, EP400, PPP1R1A, PHC1, MIDEAS, PUM2, PRH2, THAP11, NKX2-1, AMOTL2, QRICH1, GBP6, EAF2, TRIM24, ANKRD17, RBM33, PLAGL1, AR, NEDD4, TOMM70, GLG1, ZC3H14, FOXP2, HNRNPD, USF3, PLCB1, MSTO1, CUL4B, C9orf43, CLEC12A, MED29, DENND4B, SMURF2, KMT2C, ZNF384, SLTM, DSE, PCLO, ARID3B, ATXN3L, KRT39, TFEB, ZMYND8, ARID2, PRELID1, SPTA1, ODAM, USP37, PHC2, SHROOM4, INTS7, FZD1, RBMS3, PRH1, TP53BP2, MAML3, MYOCD, GEMIN2, MGA, MED31, PAXIP1, NONO, R3HDM2, MINK1, BEND5, GRM1, TIMM10B, CCDC18, JMJD1C, CDX2, POF1B, IER5L, ASXL3, SP1, FOXP1, TNRC6A, HOXD9, EDC3, BPIFA3, ARHGEF17, NSUN2, RUNX2, TTK, TBC1D5, KIAA0586, RBM27, HROB, HNRNPDL, MBD5, PPP1R18, BARHL2, SPAG5, ZFHX3, ATRX, TOMM22, TJP1, TSC22D1, MED12, SYCE1, DHX29, CFAP210, AAK1, NOA1, MMRN1, CHD1, NCOR2, CREBBP, IFT20, MED13, FRMPD3, HLX, MINDY1, TMCC2, SUSD4, FBF1, FAM171B, PHF21A, BMP2K

Column: pone.0041167.s006.xls-regions_flanking_mixed_codon-GENE_1
Caption: dN and dS rates for regions in which there are other amino acid repeats flanking polyQ tracts encoded by pure CAG and mixed codons. (XLS)  Click here for additional data file
Genes (193): NCOA3, CLOCK, PHC1, NUP58, PPP1R18, RPRD2, CDK19, HNRNPU, TET2, MNT, NCOR2, EP400, MSTO1, PPP1R1A, NCOA6, SMG7, TOMM70, CCDC18, RBMS3, TMEM229A, SMARCA2, STX8, COL6A3, PRELID1, JMJD1C, ANKRD17, CLEC12A, PCLO, FBXW7, TFCP2, GEMIN2, DCP1B, POLG, NUP54, C9orf43, GBP6, SATB1, MED12L, MED29, PHC2, CREBBP, LMX1A, PUM2, ARID3B, MED12, AHR, NR2F2, SPTAN1, TBC1D5, FOXP1, HSPA4, WTAP, NUCB1, ARID2, PBRM1, NCOR1, PCM1, PLEKHM3, DNAJC16, POF1B, SLTM, ASXL3, BMP2K, FBF1, YLPM1, KIAA0586, EAF2, PROX1, HROB, ARNT, ARNT2, ASXL2, MIDEAS, PPP1R13B, FOXP2, RAD21, GRM1, RSPO1, TIMM10B, USP37, ATXN3L, CHERP, C8orf34, YAP1, TOMM22, IFT20, NFAT5, USP54, LIN7A, MGA, SPTA1, MAML1, TNRC6A, SUCLA2, SOX6, MBD5, ATXN3, RORC, BUD13, PLAGL1, EDC3, DENND4B, EP300, GBA2, RBM27, SPRR4, ZMYND8, SUSD4, MINDY1, VEZF1, TOX3, STARD9, SLC39A13, MAML3, STXBP5, DYDC1, BFSP2, HNRNPDL, EPC1, ODAM, USP47, ZC3H14, CHD1, MED13, KMT2D, USF3, EXOC1, NSUN2, CFAP210, ABCF1, PLCB1, PAXIP1, DSE, MN1, FAM171B, TFEB, MMRN1, CEP85L, QRICH1, SP1, MINK1, HOXD9, INTS7, KRT39, R3HDM2, SPAG5, ATRX, MED15, KMT2C, GLG1, AR, ZNF384, STK10, AMOTL1, SPRR3, TMCC2, TJP1, AAK1, SMURF2, ARHGEF17, PHC3, CDX1, BPIFA3, MED31, RSPRY1, MAP1A, HSF2, ING2, AMOTL2, WBP1, TRIM24, RRBP1, TP53BP2, PFAS, SLAIN1, SETD2, DHX29, GIGYF2, NAV3, NCOA2, TSC22D1, NEDD4, MYOCD, TTK, ZFHX3, HNRNPD, TRERF1, RAI1, BEND5, TBC1D30, IER5L, POU3F2, TP63

Column: pone.0041167.s006.xls-regions_flanking_mixed_codon-GENE_2
Caption: dN and dS rates for regions in which there are other amino acid repeats flanking polyQ tracts encoded by pure CAG and mixed codons. (XLS)  Click here for additional data file
Genes (34): RBM33, ZFHX3, MAML3, CUL4B, NCOA6, ATN1, PHF21A, NONO, HLX, DLX6, ZFR, RUNX2, HTT, DHX15, PHLPP1, CDX2, PRH1, KCNN3, NOA1, NKX2-1, BMP2K, SHROOM4, FOXJ2, SYCE1, FZD1, BARHL2, PRH2, TBP, THAP11, ZFHX4, FRMPD3, PPP1R14C, PRPF38B, AMOT

Column: pone.0041167.s002.xls-A_total_618_ploy-Q_tracts-Gene
Caption: A total 618 ployQ tracts of four or more glutamines in huamn proteins. (XLS)  Click here for additional data file
Genes (412): TNRC6A, NKPD1, EP400, HIRA, PPP1R3G, C9orf43, RALGAPA2, DLG5, WTAP, ARID1B, ARID2, HDAC5, JMJD1C, MIDEAS, KMT2C, ARGFX, BFSP2, SALL4, TRIM23, GOLIM4, RABEP2, GLCCI1, BCKDHA, OBSCN, NCOR1, CHERP, MYOCD, CHTOP, MED12L, FZD1, MED12, TP53BP2, BEND5, STX8, MAML2, VARS1, SPATA31F1, WNK1, FBF1, FBXW7, POU6F2, AR, KIAA0586, ASCL1, EXOC1, CEP192, MSTO1, JUN, WBP1, SIK2, FOXP1, TMCC2, DSE, SPTAN1, NFKBIL1, TFEB, ARHGEF17, MED9, ASXL3, LENG8, TMCC1, SYNE2, CUL4B, MRTFB, FAM120C, MGA, GRIPAP1, NEDD4, ATXN1, IQGAP3, NOS1AP, KCTD17, TMEM63A, CASR, SMURF2, SMG7, MAGI1, PTPRA, SLTM, TNRC6B, USP47, SLITRK5, SPRR2B, DHX15, PFAS, ING2, MYH14, R3HDM2, GBA2, IER5L, ST6GALNAC5, ODAM, SPTA1, SFPQ, CLEC12A, CDK19, CIZ1, RAI1, RORC, SLC39A13, TTK, NCOR2, PDE5A, INTS7, CDX2, NCOA2, PLEC, RBCK1, RBMS3, BHLHE40, SF3A1, PLAGL1, NFAT5, MN1, FAM171B, SPRR4, CACNA1A, CDX1, EDC3, CROCC, FRMPD3, TOX3, MRTFA, MEOX2, FBXO11, ALX4, SOX5, ATRX, SEL1L3, IRF2BPL, SP3, N4BP2L1, SCAF4, KCNA4, NUFIP2, ISL2, RAD21, PCM1, NT5C1B, NUP54, DYDC1, YAP1, KMT2D, SPRR2A, DHX29, MMRN1, ANKRD17, RILPL1, KRT39, CCDC146, OTX1, NALF1, AAK1, PHC1, HSPA4, PATL2, EVC2, RUNX2, RPRD2, TP63, GEMIN2, CCDC18, ATXN3L, PUM2, PTPRE, DNAJC16, GTF2A1, HDAC9, ABCF1, MED29, ZNF837, ZFP36L2, ADCY3, USP43, HROB, ZC3H14, THAP11, TMEM229A, MEPCE, RRBP1, QRICH1, MAML1, SAMD1, PRDM8, PRRC2A, BARHL2, SERINC2, RBM27, NKX2-1, NFYA, MAML3, NCOA3, PKLR, POLG, MINDY1, CFAP210, HIPK2, ZMIZ1, KLHL14, CPEB3, ATXN3, USP54, RSPRY1, TCF20, MED31, UFSP1, EPC1, ARNT2, ARID3B, HNRNPAB, CXXC1, PLCB1, CEP72, NAV3, SUSD4, CELF5, NR2F1, POLR1G, PAXIP1, HNRNPDL, TBP, TBC1D5, PPP1R3F, DOK2, CREBBP, TSC22D1, PLEKHM3, POU3F2, CHD1, STXBP5, ATXN7, IRF2BP2, MBD5, HNRNPU, KCNC3, KALRN, LIMD1, SATB1, GPRC5C, BMP6, SPRR2F, ADCY5, PUF60, C7orf57, SPRR2G, PRH2, ANO8, TP73, NR2F2, GADD45GIP1, MED15, PEX14, ARNT, NT5C1B-RDH14, TCERG1L, ZMYND8, EP300, DENND4B, SPRR1B, KCNN3, OLIG1, CRX, SUCLA2, SPRR2D, LATS2, PPP1R1A, POF1B, IFT20, FOXD4, TJP1, CLOCK, GIGYF1, FOXP2, EIF3H, NUP58, SMARCA2, ASIC3, PHF21A, SEC31A, FHOD1, PRPF38B, TET2, FOXJ2, MYC, PRH1, NSUN2, NOA1, HLX, ERN1, PHC2, PRDM10, TNFAIP2, PCLO, DLX6, TOMM22, STARD9, WWTR1, MAP1A, MAMLD1, GRM1, AHR, RNF41, SALL1, CEP295NL, WDR62, AMOT, TIMM10B, USF3, HNRNPD, C8orf34, IRS1, STK10, USP37, ZNF277, EVC, RORA, ZNF384, GLG1, ATN1, PPP1R18, AMOTL1, PHLPP1, PHC3, TFCP2, ARHGEF33, PALM2AKAP2, SPACA9, PROX1, BPIFA3, SS18, SPRR3, NAV2, TRERF1, ZNF462, SPRR1A, SOX6, VEZF1, SUPT20H, TRIM24, KAT6A, PPP1R13B, SETD2, RBM33, AMOTL2, LIN7A, CEP85L, FOXG1, MEF2A, MINK1, ISL1, GIGYF2, BUD13, RSPO1, GRIN3B, DDI1, CCNK, PRRC2C, TCHH, RMND5B, BMP2K, NFKBID, CHCHD2, TRIO, NCOA6, SLAIN1, CITED2, YLPM1, NUCB1, SPAG5, HOXD9, GBP6, ZFR, FOXA2, FMN2, HSF2, HCFC1, DCP1B, EAF2, MED13, SHROOM4, COL6A3, DHX58, TBC1D30, SLC47A2, SOX13, SYCE1, NBN, BHLHA15, LMX1B, HTT, SP1, MNT, YIPF2, ASXL2, AGAP3, LMX1A, TNS1, PBRM1, PPP1R14C, OTX2, PRELID1, NR3C2, CCDC57, PRDM15, ZFHX3, ZFHX4, MSL1, TOMM70, SOWAHB, CDK8, TOB1, NONO

Column: pone.0041167.s003.xls-Sheet1-Gene
Caption: dN and dS rates for all regions flanking ployQ tracts and for all proteins containing them. (XLS)  Click here for additional data file
Genes (383): MEPCE, HTT, MNT, SPATA31F1, EVC, SFPQ, BHLHE40, TNFAIP2, NKPD1, PBRM1, TFEB, SLC47A2, FOXD4, SMARCA2, SOX13, TBC1D5, PRPF38B, ANKRD17, DHX58, TSC22D1, ERN1, RALGAPA2, RBCK1, CDX2, CDK8, TCERG1L, GRM1, ARHGEF17, USF3, CPEB3, WTAP, NUFIP2, CROCC, SLAIN1, TNRC6A, TNS1, MYOCD, PEX14, NFYA, RABEP2, RMND5B, WBP1, BCKDHA, HSF2, COL6A3, USP43, SPAG5, CIZ1, BFSP2, MRTFB, HLX, HSPA4, PRRC2C, FRMPD3, WDR62, PUF60, ZFR, CHTOP, POLR1G, IQGAP3, GIGYF2, SERINC2, PRH1, OLIG1, ARID1B, MMRN1, RUNX2, GLCCI1, MINK1, TET2, POLG, ALX4, KRT39, RNF41, PRDM15, NALF1, HCFC1, CHD1, CRX, ARNT2, PHC2, KALRN, CELF5, EDC3, CEP295NL, PUM2, SOX6, DCP1B, MED31, NR2F2, LIN7A, RAI1, ASXL3, BUD13, SLC39A13, YAP1, R3HDM2, ING2, MAP1A, NOS1AP, ASXL2, PDE5A, ARID2, MIDEAS, ATXN7, POF1B, CCDC146, ASIC3, PPP1R13B, RPRD2, CCDC18, MAGI1, PPP1R3F, TBC1D30, AGAP3, SAMD1, GRIN3B, ZFHX4, SPTA1, PLEKHM3, RAD21, NEDD4, USP37, LIMD1, CXXC1, MAML1, FAM120C, ZMIZ1, LATS2, INTS7, DHX29, CLOCK, STXBP5, GBA2, CREBBP, ABCF1, PLCB1, TRIM23, SEL1L3, FBXO11, CCNK, FZD1, FOXP2, DYDC1, PPP1R1A, RORA, SPRR3, AMOT, TBP, CHCHD2, SP1, WWTR1, KLHL14, LMX1B, DNAJC16, NUCB1, CHERP, NUP54, ODAM, SMURF2, FOXJ2, GBP6, MRTFA, SMG7, POU3F2, KCNA4, FMN2, TMEM229A, JMJD1C, SATB1, EPC1, SETD2, ASCL1, SHROOM4, BMP2K, BHLHA15, TP53BP2, POU6F2, CUL4B, ADCY5, RSPRY1, ARHGEF33, VEZF1, BMP6, ATXN1, PRRC2A, MN1, SYCE1, NCOA3, CEP85L, PPP1R14C, PALM2AKAP2, PRDM8, GADD45GIP1, ARNT, RBM27, FOXG1, EP300, MYC, MBD5, ATN1, USP47, PLEC, CFAP210, MED9, AHR, AR, C9orf43, RRBP1, GIGYF1, DHX15, PTPRE, HNRNPU, TMCC1, BPIFA3, BEND5, MED15, ZMYND8, QRICH1, CDK19, ZNF462, ISL1, MAML3, ZC3H14, NR2F1, JUN, WNK1, IER5L, TMEM63A, SUPT20H, C7orf57, SPRR2G, CEP192, DLG5, PATL2, OBSCN, RBM33, NFAT5, PHC1, SEC31A, MSL1, EP400, YIPF2, SUSD4, TIMM10B, KMT2D, PHF21A, RBMS3, NCOR2, FOXP1, NAV3, PHLPP1, PPP1R18, STARD9, SOX5, TMCC2, TOMM22, MED12, IRS1, FBF1, SIK2, RILPL1, PRH2, CDX1, GLG1, ZNF384, NR3C2, FAM171B, PRELID1, C8orf34, TOX3, DOK2, HNRNPAB, ATRX, KMT2C, YLPM1, VARS1, MAML2, HROB, ARID3B, AAK1, TP73, PLAGL1, ZFP36L2, TCF20, DENND4B, TOMM70, SALL1, ANO8, KIAA0586, NUP58, NAV2, STX8, HOXD9, IFT20, PHC3, GEMIN2, TRIM24, KCNC3, KCNN3, MYH14, SUCLA2, BARHL2, MED13, OTX1, PTPRA, TJP1, PRDM10, MINDY1, NCOR1, HDAC5, NONO, DLX6, USP54, LMX1A, EAF2, CITED2, ISL2, N4BP2L1, AMOTL2, PFAS, ATXN3, NCOA2, GPRC5C, NFKBID, KAT6A, FHOD1, HNRNPDL, CLEC12A, CEP72, GTF2A1, CASR, NCOA6, TP63, DDI1, GRIPAP1, NSUN2, EXOC1, LENG8, EVC2, RSPO1, PCM1, PROX1, SLTM, SCAF4, NFKBIL1, TTK, SYNE2, SS18, KCTD17, MGA, SPACA9, ATXN3L, THAP11, DSE, HNRNPD, TCHH, PKLR, GOLIM4, SF3A1, SOWAHB, AMOTL1, FOXA2, MED12L, ZFHX3, TRERF1, TRIO, PCLO, MSTO1, CACNA1A, STK10, NOA1, SPTAN1, NBN, ADCY3, PAXIP1, HIPK2, FBXW7, NKX2-1, TFCP2, MED29, SPRR4, RORC

Column: pone.0041167.s003.xls-Sheet1-Gene_1
Caption: dN and dS rates for all regions flanking ployQ tracts and for all proteins containing them. (XLS)  Click here for additional data file
Genes (352): ATXN1, PLEC, CHCHD2, ADCY3, WWTR1, PLAGL1, MGA, TCF20, HNRNPDL, ASCL1, MINDY1, TMEM63A, CHD1, KAT6A, SPAG5, TMCC2, MAML3, PALM2AKAP2, CITED2, NONO, EP400, CPEB3, MED12L, TJP1, NCOR1, KCNC3, EPC1, POU3F2, YAP1, ISL2, TRIM23, DSE, MIDEAS, SFPQ, PTPRA, OTX1, BFSP2, IER5L, CEP295NL, CELF5, DCP1B, EXOC1, MRTFA, NR2F2, MSL1, RAD21, SPRR4, ARNT2, SIK2, TMCC1, CUL4B, SUSD4, PRH1, NSUN2, GLG1, TFEB, TNFAIP2, POF1B, GIGYF1, QRICH1, USP54, KCNA4, WNK1, PCM1, SATB1, ALX4, RSPRY1, DDI1, SETD2, TBC1D30, BHLHA15, OLIG1, ATRX, SS18, RBM27, SMG7, TNRC6A, ATN1, ABCF1, PRPF38B, NCOA2, NCOA3, BUD13, HSPA4, NKX2-1, HSF2, AR, PHF21A, ASXL3, GEMIN2, DHX58, NOA1, PAXIP1, ISL1, SLC39A13, RPRD2, R3HDM2, GTF2A1, IFT20, BARHL2, ADCY5, RORC, PROX1, TMEM229A, LMX1B, CDX2, INTS7, USP37, MED12, FBXO11, GBP6, MAML1, STX8, DLG5, ARID2, SF3A1, PRELID1, FHOD1, CIZ1, NR2F1, TBC1D5, WTAP, ANO8, HCFC1, FOXJ2, ODAM, PDE5A, RBCK1, PPP1R14C, SOX13, TET2, KMT2D, RMND5B, MYH14, ARNT, KALRN, SPTA1, EVC2, CDX1, ING2, HROB, GRIN3B, SEC31A, SPACA9, PPP1R18, C9orf43, MBD5, CCNK, NUCB1, IQGAP3, ERN1, ZMYND8, SHROOM4, CEP85L, COL6A3, TRERF1, CCDC18, DHX15, FRMPD3, HLX, NCOR2, POLG, PHLPP1, GRM1, ZFHX4, RRBP1, VARS1, MED29, BPIFA3, ARID3B, PCLO, THAP11, LIMD1, NKPD1, SP1, SOWAHB, RAI1, CASR, ZMIZ1, JUN, USP47, MED15, SMURF2, KLHL14, SALL1, CLEC12A, FAM171B, PUF60, MYOCD, PFAS, USP43, ZFR, POU6F2, TRIO, STARD9, KCNN3, ASIC3, FBF1, SAMD1, PRDM10, CEP72, PLCB1, RBMS3, AGAP3, PRH2, CDK19, MYC, GBA2, MAP1A, PEX14, CLOCK, SYCE1, C7orf57, TOX3, SPRR2G, TFCP2, SLC47A2, BMP2K, EAF2, DHX29, TSC22D1, ARHGEF17, VEZF1, KMT2C, HTT, WBP1, YIPF2, TRIM24, ZFP36L2, PHC3, DYDC1, STXBP5, NALF1, ATXN3, RSPO1, TP73, RNF41, CXXC1, EP300, KRT39, DNAJC16, TOMM70, MEPCE, RORA, DOK2, AMOT, CROCC, NUP58, MINK1, MMRN1, PPP1R3F, ATXN3L, ATXN7, IRS1, GRIPAP1, RILPL1, NUP54, HNRNPAB, HIPK2, WDR62, NAV3, NFAT5, DENND4B, SLTM, PRDM8, TIMM10B, ANKRD17, DLX6, PKLR, TBP, MED13, TOMM22, SERINC2, HNRNPD, NCOA6, NR3C2, ZC3H14, TP53BP2, TTK, NOS1AP, EVC, RABEP2, C8orf34, TP63, ZNF384, PBRM1, AMOTL1, CFAP210, EDC3, SLAIN1, RUNX2, PUM2, ZFHX3, CREBBP, SPTAN1, CRX, HOXD9, NBN, LMX1A, KCTD17, SOX6, MNT, CACNA1A, CHERP, NUFIP2, MED9, FAM120C, BCKDHA, SMARCA2, USF3, FBXW7, NFYA, GOLIM4, PLEKHM3, PPP1R1A, MN1, KIAA0586, RBM33, FOXP2, SUCLA2, GADD45GIP1, FOXP1, JMJD1C, BEND5, GLCCI1, GIGYF2, PHC1, SCAF4, LIN7A, PHC2, MSTO1, BHLHE40, FZD1, FOXA2, PATL2, AHR, NFKBIL1, YLPM1, ASXL2, N4BP2L1, HNRNPU, MED31, PRRC2A, LATS2, AMOTL2, AAK1, PTPRE, SPRR3, NEDD4, PRDM15, STK10, PPP1R13B
